Source: Rummagene, which extracts columns of genes from supplementary tables. Genes are given as human symbols even where the study used another organism, and not in the table's order.

Genes (671): PIP4P2, RALBP1, PKD1L1, CYRIA, PRAG1, SLC38A2, TPRA1, ERCC6, RAB11FIP1, CBFA2T2, KIF14, ANKS1A, NET1, SPRED2, NLK, CLEC12A, ATXN1, IQGAP2, ZNF335, PDCD1, KDM5B, VCL, LIMD1, BIRC3, RREB1, H6PD, YWHAZ, TNFAIP8, MMS19, MVB12B, HTR3A, TVP23A, DOCK1, ZNF438, UCP3, TMEM109, UCK2, GIMAP5, LGR4, TRAF2, SLC10A1, ATP6V1E2, THYN1, IKZF4, SLC36A3, ETS2, ELOF1, ELMO1, TBC1D10C, PDE6A, TBCD, VSIG4, CAMKK2, BFSP1, NRF1, DYRK4, ARHGAP10, SCARB2, FOXK1, CA5A, PRDM2, HAUS1, PIGL, SLC16A4, ZFP36L1, NDUFS2, TNRC6A, ANKH, LMTK1, GRK5, BRF1, LY96, FOXP1, ISG20, STK24, FBXL18, UBE2H, ACOT11, MAML1, GHRL, JRK, TBC1D2, ZBTB32, UBAC2, AXIN1, ATP5F1A, GRB10, GJB2, UMODL1, PYM1, PLBD2, SLC25A46, SOX5, IFITM1, DRGX, RABGAP1, IL1R1, FCER2, SLC4A11, MBNL1, TRERF1, SSH2, RFTN2, UBE2O, SCN8A, LMO2, PRDM1, TOR3A, SHANK2, SLC25A32, UBR5, CDKAL1, SLC12A7, GAL3ST4, NUMA1, PLEC, SLC38A10, ME3, PLIN4, LDAF1, DNAH3, ESD, PLCG1, ACIN1, SSH1, RPS6KA2, CD3E, LCK, GFI1, ANKRD1, WDFY1, PHACTR2, ZMYM4, IL12RB2, APMAP, ARSB, TRIB1, ETS1, EVL, SKI, RASSF5, PRKCZ, MLLT10, CDC42BPB, OR10T2, NUDT3, XDH, INTS6, SVIL, MYADM, AADACL3, VWA8, CCDC88C, RPTOR, MOB3A, MCL1, TC2N, PARVG, NEO1, GPR21, RAPSN, ATG7, CLEC5A, SLC7A6, MTIF2, TNFRSF1B, PIK3CG, EIF4G3, NID1, MYLK, CD3G, SUSD6, SIRPA, HFE, CHD7, LBH, MCM2, CACNA1C, ELL2, PXN, CUL1, NPFF, UCP2, CAMK2G, MDFIC, MCPH1, ECE1, ERBB2, ITK, ULK2, ANKRD13C, RPS6KA1, NDEL1, BRD4, MYO1D, HMGCL, XRCC3, TOMM70, MROH6, KIN, MSI2, ARHGAP15, RPH3AL, SLC23A1, CD83, VPS37C, TAF4, ACAD8, ZNF592, GML, SEC22A, UAP1, CLMP, MSRB1, WDR43, FXYD1, TACSTD2, LIN54, OSCP1, LAX1, PCYT1A, AVIL, GAS7, SGIP1, LAIR1, DAZAP1, AKNA, LIME1, HIPK2, F12, ARHGAP31, SLC25A42, TSPAN18, GPR171, ITPR2, TCTN3, ZC3H3, CD44, UACA, HK1, SYNJ2, ZNF385A, BCL11B, ZNF706, SERTAD3, INPP5A, SEMA4B, CD52, SYNJ1, PPP1R18, S1PR1, VAC14, VGLL4, LZTS2, AZU1, TMEM138, SMARCC1, PPFIBP2, NR1I2, SYK, SLC35E2B, BTLA, KDELR2, SYNPO2L, KIAA1549L, VDAC2, RIOK1, MORC2, MYOM1, FAM174A, SYNPO, PRAM1, SLC45A4, ERGIC1, ASAP1, SIK3, KIF2A, SF3B1, ZBTB14, FASLG, ANKFY1, STAB2, VPS28, ETV3, CD3D, TMEM63A, DGKA, TREM2, RAB38, UBE3A, MYOM2, FGD4, TRIM39, ERMARD, PCCA, ASB6, RANBP9, MED12L, FOXJ2, RERE, SHC1, PHAF1, TSHR, MYLIP, SEPTIN9, TRIM27, DSTYK, SULT1E1, HLA-E, ZFR, FOXN3, RAD51B, STK39, GATD3, TNKS, KIF1B, GATAD2B, KIF21B, PRSS8, HHLA2, ZNF148, DOCK2, BIN3, IFT54, TECPR1, ARHGEF3, EML4, CLEC1A, SLC22A23, SLC2A5, ZNFX1, THRA, AFF3, LPP, SMIM15, DIABLO, FOXN2, AGTRAP, LAPTM4A, RASA3, VSTM1, PXK, ISCU, LPCAT1, SLC12A9, ACKR5, MAPRE3, MSRB3, MTHFD1L, DIP2B, SLC44A2, RGL1, PLAUR, LAPTM5, PPP2R5C, TTC8, UBXN11, FBXO9, RBM19, ARG1, KLHL25, SERPINB2, HNRNPUL1, MAML3, GPR85, LRP5, KLF5, DOCK5, EIF4G1, ACSF2, KDM1A, KCNK5, MGAT4A, CYB5R2, ZSWIM7, MKNK1, OGA, CD59, COPG1, AP2A1, CPOX, STK17A, TP53RK, SLF1, TMEM87A, PRKAG2, TMC8, BACE1, BCL10, CYP19A1, COPS2, KDM4A, RPS3A, AP1M1, ICOS, NIPAL3, ZAP70, ST3GAL2, OR2B11, CS, HIVEP3, STIM1, SGK1, ABCC1, EIF3A, TMEM120B, TRIM38, AHCYL1, MAD1L1, MAPKAPK2, ITGAE, SLC15A4, MAP7, CNTRL, POR, KIF26B, ALDH4A1, TXK, ECRG4, NADSYN1, ADRA1B, TLK1, CEACAM3, CXCR6, TAP1, NAA25, TMOD2, CACNA1B, FYN, DPH5, RCAN3, TFDP1, RAPGEF3, PNPLA2, KY, TMCC1, SCRIB, PLN, NDRG1, MED21, MNAT1, LY9, CDK5RAP1, TRIT1, SLC51A, PDCD11, NEIL3, KIF5C, TMEM150B, HRH4, LRRC8D, FGGY, PKM, CAPN14, LPIN1, PTPRE, BAIAP2, CCNY, GABPB1, CRISPLD2, PEX14, CERS6, NAP1L4, HERPUD2, TKFC, IFFO1, NCK2, COL18A1, CD96, AARSD1, EDARADD, UBASH3A, AP3M2, E2F3, IL12RB1, MPI, FOXO1, GREB1, CDH23, DHODH, PARD3B, PRKCQ, NDE1, LGALS3, PRG2, DCP1A, ANAPC10, RFX7, ETNK1, GARIN3, IKZF3, ACAP1, ECT2, RTP5, ARHGEF10, SYTL2, GNA13, USP25, CRY2, OTUB1, TNFSF13B, XPO4, HEXIM2, CASQ2, SEC24D, CUL3, TSPAN16, NKTR, TIMP2, UBR4, BABAM2, ANKRD11, CD6, IQSEC1, SGMS2, CALR, IL5RA, STK35, ARID3A, PILRB, LPAR6, PTPN7, FLOT1, PTEN, TRIO, VTI1A, EPC1, ENSA, RCC2, BANP, RB1, PPT1, ZBTB16, CPM, MAPK14, SMPD3, PACS2, RCOR1, ARFIP1, CREM, FCER1G, CDYL, IQCB1, DNM3, TGFBR2, LRRN4, ARHGAP18, SSH3, ADAD2, CLEC2D, VOPP1, CAPZB, ACTN4, CEBPE, TCF12, FUT4, PDE7A, MYH11, SERGEF, GPSM2, PROM1, COX10, MORC3, MIA2, RUNX3, AFF1, XPNPEP1, IL33R, GLRX2, LDLRAD4, CPSF3, COQ8A, PMVK, S1PR2, MLLT1, HTRA1, IL31RA, PITPNM2, KIAA0513, NFKBIA, TMEM156, CYFIP1, SRCAP, GTF2IRD1, PPA2, HIP1, PCMTD1, RPS11, PCSK5, MPO, ACACA, LAMP3, EEA1, AFG2A, KLHL5, ADGRG3, PSRC1, NPC1, HIPK3, TCERG1, TAOK3, HIF1A, C10orf105, MEGF11, GSG1, ARID5A, DAPP1, GIT2, GALNT3, STK38L, CHST15, DTNA, BACH2, MGA, NFATC1, SLC6A18, PDE4D, IRF1, GPD2, ADAM30, NOTCH4, ATF7, SUN1, ZNF827, STAU2, HELZ, NLRC4, NADK, RPL31, NUCKS1, PTPRJ, COL25A1, C19orf38, AP1G1, EXOC1, SEL1L, CD247, P4HB, CSGALNACT1, IL19, NECTIN4, SLC44A1, SLC9D1, MIER1, NIBAN1, RXRA, SLC2A6, DCBLD1, SYNE1, MANBA, FLT3, LRP1, LARP4B, SLC37A3, ST6GAL1, RAPGEF2, LY86, DBF4B, SORCS2, POLD3, BMF, PIGY, ASGR1, TNFSF10, LYSET, MPHOSPH10, LANCL1, PLXNA4, EXT1, HLA-DMB, PXT1
Column: pone.0104757.s006.xlsx-Table_S6-Unnamed_1
Caption: full list of differentially methylated genes and their associated CpG sites is provided in **Table S6**  CpG sites in cluster group genes identified as differentially methylated between CFS patients and healthy controls. (XLSX)  Click here for additional data file

Genes (186): S1PR2, MAPK14, LCK, IQGAP2, FOXP1, HIF1A, AXIN1, PIGY, IL19, ACAP1, ASAP1, TRIB1, MIER1, ECE1, GLRX2, NCK2, GFI1, ERCC6, LRP5, MAPRE3, TSHR, IL1R1, RAPGEF2, FOXK1, RGL1, IRF1, GRK5, PRDM1, HIP1, SCRIB, NLRC4, PRAM1, HTRA1, PTEN, SLC44A2, MAML3, FCMR, AFF1, E2F3, ARHGEF3, ANAPC10, NPC1, ZAP70, PRKAG2, CD83, PRG2, DIABLO, TNKS, PYM1, CD96, VSIG4, LAIR1, PPT1, LIME1, OTUB1, PNPLA2, THRA, AP2A1, RABGAP1, SMARCC1, LY86, AZU1, ADRA1B, NID1, FGD4, GIT2, ATG7, FOXJ2, NDEL1, NET1, MED21, NDRG1, UACA, MDFIC, MAML1, NIBAN1, ATXN1, IQSEC1, TAP1, LY9, FCER1G, GRB10, NLK, CD3G, ACIN1, TAOK3, LRP1, SKI, TNFRSF1B, RUNX3, HFE, GIMAP5, MMS19, RAPGEF3, LAX1, THEMIS, TREM2, RPS3A, SYK, PDCD1, CUL3, CHD7, TGFBR2, ARHGEF10, CAMKK2, BRF1, PSRC1, PRKCQ, ZBTB32, SYNPO, KLF5, YWHAZ, ECT2, FASLG, TBC1D10C, CEBPE, HIVEP3, HIPK3, IL12RB2, MNAT1, ETS1, STIM1, TRAF2, CD3E, IL12RB1, UBASH3A, NOTCH4, NFKBIA, TNFSF10, OGA, CD247, SHC1, COL18A1, BCL10, RB1, RALBP1, GHRL, TIMP2, EPC1, RPH3AL, TMOD2, RPTOR, HLA-DMB, ERBB2, PRKCZ, GML, TCF12, ICOS, ETS2, CALR, F12, TBC1D2, CD3D, ACTN4, FCER2, STK17A, PXK, DOCK2, BCL11B, LMO2, HIPK2, IL31RA, FLT3, TNFSF13B, BABAM2, LY96, TRIM38, RASA3, ST6GAL1, SERTAD3, TRERF1, FYN, S1PR1, SPRED2, BTLA, SOX5, CUL1, ZNF148, IL33R, TRIO, HLA-E, CD44, ZBTB16, FOXO1, CLEC5A, RXRA
Column: pone.0104757.s007.xlsx-Table_S7-Unnamed_1
Caption: listed in Table 3, with the full list of differentially methylated sites listed in **Table S7**  CpG sites in genes within the immune cell regulation cluster identified as differentially methylated between CFS patients and healthy controls. (XLSX)  Click here for additional data file

Genes (20): LAIR1, IL19, ATG7, LY9, LCK, BCL10, FCER2, FASLG, CD83, CD96, CD3E, CD3G, HFE, CD3D, ICOS, HLA-E, TNFSF13B, LAX1, TREM2, IL33R
Column: pone.0104757.pdf-2-Unnamed_0

Genes (462): ZNF592, TAP1, VGLL4, SERGEF, CDKAL1, SGIP1, SCARB2, MPO, NAA25, LIME1, PMVK, PPFIBP2, GML, FOXN2, SLC16A4, SLC51A, PEX14, ADRA1B, CALR, TAF4, SIK3, TRIB1, ANAPC10, NLK, ECRG4, CD3E, PCYT1A, WDR49, SEL1L, PRAG1, TRIO, GREB1, CPM, DOCK5, TRIM27, LRRN4, ETS1, RPS11, MCM2, NEO1, SLC15A4, TNRC6A, SEC22A, NEIL3, FASLG, SLC12A7, ADAM30, GARIN3, CNTRL, RAB38, C19orf38, S1PR2, UBR4, VPS37C, SLC2A5, PLAAT2, MNAT1, TSPAN16, IRF1, SLC10A1, CEBPE, ANKH, PLAA, EIF3A, TKFC, EIF4G3, PYM1, ETS2, LMTK1, TNRC18, PRSS8, COX10, SPEF2, GRK5, TVP23A, USP25, PXT1, TBC1D10C, FYN, NPC1, HTRA1, CHD7, KIF21B, OSBPL10, CLEC1A, EVL, GANC, FAM53B, ARG1, PRKCQ, SLF1, FLT3, CPOX, GPRIN3, TIMP2, ARID3A, MORC2, ZNF827, RFX8, OR10T2, CLMP, CUL1, SS18L2, ROPN1L, NUMA1, NOTCH4, ERMARD, TMEM150B, TXK, ETNK1, TECPR1, TNFSF10, FGD4, TMEM120B, STAB2, PLIN4, NPFF, MAP7, GATAD2B, PI3, PXK, RUNX3, FAM174A, TOMM70, VSTM1, ARID5A, KIF5C, CACNA1B, CCDC88C, KIAA1549L, SMPD3, RTP5, SLC44A1, TNFAIP8, AKNA, STC2, RFX7, MLLT1, P4HB, SULT1E1, CEACAM3, ARHGAP31, SLC12A9, FBXL18, GNA13, APMAP, PIK3CG, LGR4, CCDC57, TMEM87A, ITPR2, CCDC12, LMO2, BIN3, ST3GAL2, SUSD6, SKI, MAPRE3, SPIDR, NFKBIA, LZTS2, RNF220, CNDP1, EEIG1, MTHFD1L, MPI, NUDT3, SLC9D1, LPIN1, CCDC30, UCK2, SLC25A42, ACTN4, EEA1, KIF26B, CYRIB, SH3TC1, SYNJ2, C11orf42, HLA-E, DENND3, KCNK5, NKTR, MAML1, MOB3A, COPG1, CDC42BPB, USP3, RANBP9, LBH, DBF4B, POR, LGALS3, PKD1L1, KIN, PIP4P2, MROH6, ARHGEF3, AHCYL1, STK35, PCMTD1, CFAP92, ITK, WDR20, XPO4, DENND2D, SPATA21, VOPP1, GPSM2, MED21, GIMAP5, ECE1, CUL3, PNPLA2, GFI1, ZNFX1, ZCCHC24, DCP1A, ANKRD1, ANKS1A, SMIM15, AZU1, RALBP1, AFG2A, MAML3, HFE, RASA3, MYLIP, ECT2, TAOK3, ACSF2, CERS6, SGK1, SCRG1, LAMP3, ZAP70, TNFRSF1B, TARM1, MPHOSPH10, STK17A, ACKR5, RPS3A, S1PR1, NADK, CYRIA, E2F3, PDCD11, IKZF4, SMARCC1, DAPP1, H6PD, KIAA0513, FAM161B, LRP1, LRMDA, LY96, FOXO1, HELZ, TESPA1, F12, IL33R, STK39, RCAN3, MYOM2, BRF1, UBE2O, COL9A2, DHODH, SLC25A32, ZCCHC14, FOXP1, NXPH3, RCOR1, HHLA2, HERPUD2, ZFP36L1, GAL3ST4, WDR45B, TREM2, KDM5B, ACAP1, SEMA4B, IL31RA, SEC24D, ARHGEF10, MYO1D, TSPAN18, VTI1A, ELMO1, WDFY1, GSDMD, CYB5R2, NET1, LCN2, TBCD, MORC3, IL1R1, NRF1, RGL1, UACA, NIPAL3, EXT1, POLD3, BFSP1, TRIM38, ISG20, NIBAN1, PTEN, WDR27, PDCD1, VDAC2, CA13, ATP6V1E2, XDH, STK38L, NECTIN4, HIP1, LPCAT1, LCK, TMEM109, KLHL29, MEGF11, GALNT3, ZC3H3, IFITM1, UAP1, TPRA1, ZBTB32, QTGAL, BLTP3A, TRAF2, DGKA, SCN8A, ADGRG3, ASGR1, UCP2, IL19, INPP5A, HECA, SSH2, VWA8, PRG2, ARRDC5, KIAA0753, IL12RB2, TLK1, PITPNM2, TOR3A, CCDC88B, ANKRD11, ZNF335, TMEM156, RXRA, CA5A, FOXN3, OXNAD1, LRRC41, PDE4D, KDM4A, VAC14, STK24, NUGGC, MSRB1, OR2B11, STIM1, HLA-DMB, NID1, CAPN14, C1orf216, CPSF3, PCGF3, HEXIM2, ESD, ARHGAP18, TRIT1, GIMAP7, TMEM63A, DCAF4L1, ACAD8, LIMD1, ZFR, TNIP3, SOX5, LAPTM4A, DYRK4, TBC1D2, FAM216B, SLC25A46, MMS19, SLC38A2, TP53RK, ARMC12, ANKFY1, IQGAP2, TEKTIP1, EPC1, DOCK1, ELL2, MVB12B, ARHGAP15, PIGL, MEPCE, SHE, GIMAP4, CHST15, FCER2, PHAF1, ASAP1, KY, FOXJ2, SORCS2, RPH3AL, RFTN2, DIP2B, SLC45A4, PCSK5, CS, TNKS, MANBA, FLOT1, GJB2, SLC6A18, CASQ2, ZMYM4, LAPTM5, SAMD3, SLC4A11, COQ8A, TC2N, DRGX, BCL10, ARHGAP10, NADSYN1, ITGAE, LRP5, NUCKS1, ERGIC1, CD6, FOXK1, AVIL, ELOF1, PDE6A, CAPZB, SPMIP4, KLHL8, CRISPLD2, TNFAIP6, PDE7A, ERICH6, SLC35E2B, TRERF1, ZNF148, PTPRE, LSM12, DCBLD1, LARP4B, UBR5, KIF14, FSTL4, KLF5, TMC8, PRAM1
Column: pone.0104757.s002.xlsx-Table_S2-Unnamed_1
Caption: list of differentially methylated CpG sites and their respective genes can be found in **Table S2**  CpG sites identified as differentially methylated in CFS patients compared to healthy controls. (XLSX)  Click here for additional data file

Paper: PMC4128721
